Paper: PMC12695888
Gene lists read by software from the paper's tables and supplementary files (Rummagene). Names were converted to human gene symbols, whatever the organism studied; row order is not kept.

Column: 41598_2025_26668_MOESM1_ESM.docx-0-Page
Genes (7): RPS19, RPS20, RPS21, RPS23, RPS24, RPS26, RPS27
